Gene lists read by software from the paper's tables and supplementary files (Rummagene). Names were converted to human gene symbols, whatever the organism studied; row order is not kept.

Genes (6): NCR3LG1 TNFRSF4 CD48 TIMD4 CD47 ICOSLG
Column: fimmu-16-1651051.nxml-Table_2-Proteins; fimmu-16-1651051.nxml-Table_3-Proteins

Paper: PMC12436352
